Paper: PMC12610636
Gene lists read by software from the paper's tables and supplementary files (Rummagene). Names were converted to human gene symbols, whatever the organism studied; row order is not kept.

Column: polymers-17-02921.nxml-Table_2-Series
Genes (6): ADCY2 ADCY3 ADCY1 ADCY5 ADCY6 ADCY4
